Paper: PMC3739288
Source: Rummagene, which extracts columns of genes from supplementary tables. Genes are given as human symbols even where the study used another organism, and not in the table's order.

Column: NIHMS474893-supplement-2.xlsx-Supplementary_Table_2-Supplementary_Table_2_List_of_the_645_genes_sequenced_in_the_validation_set_OncoPanel_page_1_4
Caption: tumors extended to the tumors of higher grades (Online Methods, Supplementary Tables 1 and **2**)
Genes (337): ABCB1 ABCC2 ABCC4 ABCG2 ABI1 ABL1 ABL2 ACSL3 ACSL6 ACVR1B ADAMTSL3 AFAP1 AFF1 AFF3 AFF4 AGTR1 AGTRAP AKAP9 AKT1 AKT2 AKT3 ALK ALOX12B ANXA7 APC AR ARHGAP26 ARHGEF12 ARID1A ARNT ASCL1 ASPSCR1 ASXL1 ATF1 ATIC ATM ATP8B1 ATR AURKA AURKB AURKC AXIN1 AXIN2 AXL BCL10 BCL11A BCL11B BCL2 BCL2L1 BCL3 BCL6 BCL7A BCL9 BCR BIRC2 BIRC3 BLM BMPR1A BMX BNC2 BRAF BRCA1 BRCA2 BRD3 BRD4 BRIP1 BTG1 BUB1 BUB1B CACNA1B CAMK1D CANT1 CARD11 CARS1 CAV1 CBFA2T3 CBFB CBL CBLB CBLC CCDC6 CCNB1IP1 CCND1 CCND2 CCND3 CCNE1 CCNL1 CD74 CD79A CD79B CDC42EP1 CDC73 CDH1 CDH11 CDK4 CDK6 CDK8 CEP43 FANCB FANCC FANCD2 FANCE FANCF FANCG FANCI FANCL FANCM FAS FBXO31 FBXW7 FCGR2B FCGR3A FCHSD1 FCRL4 FES FEV FGFR1 FGFR2 FGFR3 FGFR4 FH FHIT FIP1L1 FKBP9 FLCN FLI1 FLNB FLT1 FLT3 FLT4 FNBP1 FOXA1 FOXL2 FOXO1 FOXO3 FOXO4 FOXP1 FSCB FSTL3 FUS FYN GAS7 GATA1 GATA2 GATA3 GMPS GNAQ GNAS GOLGA5 GOPC GPC3 GPHN GSTP1 GUCY1A2 H4C9 HERPUD1 HGF HIF1A HIP1 HLA-A HLA-DRB1 HLF HMGA1 HMGA2 HNF1A HNF1B HNRNPA2B1 HOOK3 HOXA11 HOXA13 HOXA9 HOXC11 HOXC13 HOXD11 HOXD13 HRAS HSP90AA1 HSP90AB1 IDH1 IDH2 IGF1R IGH IGK IGL IKBKE IKZF1 IL2 IL21R IL6ST INPP4B IRF4 ITK ITPA JAK1 JAK2 JAK3 JAZF1 JUN KNL1 NKX2-1 NLRP2 NONO NOTCH1 NOTCH2 NOTCH3 NOTCH4 NPM1 NQO1 NR4A3 NRAS NRP2 NSD1 NSD2 NSD3 NTRK1 NTRK2 NTRK3 NUMA1 NUP214 NUP98 NUTM1 OLIG2 OMD P2RY8 PAFAH1B2 PAK5 PALB2 PATZ1 PAX3 PAX5 PAX7 PAX8 PBX1 PCM1 PCSK7 PDE4DIP PDGFB PDGFC PDGFRA PDGFRB PDPK1 PER1 PFAS PHOX2B PICALM PIK3CA PIK3R1 PIM1 PKDCC PKHD1 PLA2G2D PLAG1 PML PMS1 PMS2 PNRC1 POU2AF1 POU5F1 PPARG PPP2R1A PRCC PRDM16 PRF1 PRKAR1A PRKCI PRKDC PRKN PRRX1 PSIP1 PTCH1 PTEN PTK2B PTPN11 PTPRD RABEP1 RAD51B RAF1 RANBP17 RANBP2 RAP1GDS1 RARA RB1 RBM15 RECQL4 REL RET RHOH RICTOR RIPK1 RIPK2 RIPK3 RIPK4 RNF213 ROBO1 ROBO2 ROS1 RPL22 RPN1 RPTOR RUNX1 RUNX1T1 RUNX3 SBDS SDHAF2 SZRD1 TRIP11 TSC1 TSC2 TSHR TTL TTLL7 TYMS UGT1A1 UMPS USP6 VHL VPS50 VTI1A VTI1B WAS WRN WT1 XPA XPC YAP1 ZBED1 ZBED2 ZBED3 ZBED4 ZBTB16 ZFP36L1 ZIC4 ZMYM2 ZNF331 ZNF384 ZNF521 ZNF668

Column: NIHMS474893-supplement-2.xlsx-Supplementary_Table_2-Unnamed_2
Caption: tumors extended to the tumors of higher grades (Online Methods, Supplementary Tables 1 and **2**)
Genes (302): ACKR3 ADGRL2 ADGRL3 AFDN AMER1 CDKN1A CDKN1B CDKN2A CDKN2B CDKN2C CDX1 CDX2 CEBPA CHCHD7 CHEK1 CHEK2 CHIC2 CHN1 CHUK CIC CIITA CLP1 CLTC CLTCL1 CNBP COL1A1 COX6C CRCT1 CREB1 CREB3L2 CREBBP CRKL CRLF2 CRTC1 CRTC3 CSF1R CTNNA1 CTNNB1 CUBN CYLD CYP1B1 CYP2C19 CYP2C8 CYP2D6 CYP3A4 CYP3A5 DBN1 DDB2 DDIT3 DDR1 DDR2 DDX10 DDX5 DDX6 DEK DICER1 DIS3 DLC1 DNMT1 DNMT3A DOT1L DPYD DUX4 EGFR EIF4A2 ELF4 ELK4 ELL ELN EML4 EP300 EPHA1 EPHA3 EPHA4 EPHA5 EPHA7 EPHA8 EPHB1 EPHB4 EPHB6 EPS15 ERBB2 ERBB3 ERBB4 ERBIN ERC1 ERCC2 ERCC3 ERCC4 ERCC5 ERCC6 ERG ESR1 ESR2 ESRP1 ETV1 ETV4 ETV5 ETV6 EWSR1 EXT1 EXT2 EZH2 FANCA KAT6A KAT6B KDM5A KDM5C KDM6A KDR KDSR KEAP1 KIAA1549 KIT KLF6 KLK2 KMT2A KMT2C KRAS KTN1 LAMA5 LASP1 LCK LCP1 LHFPL6 LIFR LMO1 LMO2 LPP LRP1B LRP2 LYL1 LYN MAF MAFB MAGI1 MAGI2 MAGI3 MALT1 MAML2 MAN1B1 MAP2K1 MAP2K2 MAP2K4 MAP3K7 MCL1 MDM2 MDM4 MECOM MEN1 MET MITF MLF1 MLH1 MLLT1 MLLT10 MLLT11 MLLT3 MLLT6 MMP11 MMP14 MMP2 MMP24 MMP26 MMP27 MMP28 MMP8 MN1 MNX1 MPL MRE11 MRTFA MSH2 MSH6 MSI2 MSN MTCP1 MTHFR MTOR MTUS2 MUC1 MUC2 MUTYH MYB MYC MYCL MYCN MYH1 MYH11 MYH9 NACA NBN NCKIPSD NCOA1 NCOA2 NCOA4 NF1 NF2 NFIB NFKB1 NFKB2 NIN SDHB SDHC SDHD SEC31A SEPTIN5 SEPTIN6 SEPTIN9 SET SETD2 SFPQ SGK1 SGK3 SH2B3 SH3GL1 SIL1 SIX4 SLC19A1 SLC22A2 SLC45A3 SLC67A1 SLC8A1 SLCO1B3 SMAD2 SMAD3 SMAD4 SMARCA4 SMARCB1 SMO SOCS1 SOD2 SOX2 SP3 SPARC SPECC1 SPTAN1 SRC SRGAP3 SRSF3 SS18 SS18L1 SSX1 SSX2 SSX4 STIL STK11 SUFU SULT1A1 SUZ12 SYK SYNE1 TAF15 TAL1 TAL2 TARBP2 TBK1 TBX22 TCEA1 TCF12 TCF3 TCF4 TCF7L2 TCL1A TEC TENT5C TERT TET1 TET2 TET3 TFDP1 TFE3 TFEB TFG TFPT TFRC TGFBR2 THRAP3 TIAM1 TLX1 TLX3 TMPRSS2 TNFAIP3 TNFRSF11A TNFRSF17 TOP1 TP53 TP63 TP73 TPM3 TPM4 TPMT TPR TRA TRAF2 TRAF5 TRB TRD TRIM24 TRIM27 TRIM33 TRIM62

Column: NIHMS474893-supplement-4.xlsx-Supplementary_Table_4-Unnamed_1
Caption: We also identified non-synonymous mutations in 190 other genes (**Supplementary Tables 4**)
Genes (188): ABCB1 ACSL6 ADGRB3 ADGRG4 AKT1 ALDOC ALOX5AP AMER1 APC AR ARAP3 ARHGAP15 ARL6IP1 ATAD2 ATG13 ATP13A4 ATP13A5 ATP8B1 BCL6 BRWD3 C4BPA CACNA1B CBL CC2D1B CCDC33 CD300A CD300C CDKN2C CHAF1A CLINT1 CLYBL CNBP CNTRL COL11A1 COL17A1 CPS1 CST8 CYP2C19 CYP7B1 DICER1 DIDO1 DST EIF3D EME1 ENTHD1 EP300 EPHA5 EPHB3 ERBB3 FAM135B FAM221B FANCD2 FANCG FANCI FBXW2 FES FGFR1 FOXO4 FRYL FSCB FUT2 GALNT13 GH2 GNPTAB GRAP2 GUCY1A2 HDLBP HLA-DRB1 HOGA1 HSPH1 HTT IFNW1 IL32 ITGA8 JADE2 JARID2 KBTBD6 KDM4E KDM5C KDM6A KIAA1191 KIAA1549 KIF14 KIF16B KIF2B KMT2C KTN1 LCT LETM1 LGR5 LIPG LMOD1 LRP1B LRP2 LXN MAGED1 MAGI1 MAGI2 MARK3 MERTK MMP2 MMP8 MRTFB MS4A4A MTOR MYH1 MYH13 MYH8 MYH9 MYO1A NBPF1 NCKIPSD NF2 NLRP1 NLRP2 NMUR2 NOL4 NOTCH2 NTRK1 NUP214 PAN2 PCDHA4 PCDHB7 PCSK7 PHF23 PIGW PKP1 PNRC1 PPIL4 PPP2R2B PRG4 PRKAR1A RABEP1 RBBP5 RGPD3 RGPD4 RIF1 RNF103 ROS1 RSF1 RUNX3 SDR16C5 SET SHLD2 SLC8A3 SMARCB1 SMO SPATA31H1 SRGN STAG2 STK11 SUPT5H SYNE1 TAOK3 TAS2R7 TBP TCHH TES TET1 TET3 TMEM176B TMF1 TOP1 TP53 TPTE TRIP11 TRNAU1AP TRPM7 TTN UNC45B USP26 VPS33B WDR45 WDR62 WIPF1 WWP2 ZBED4 ZC3H11A ZDHHC7 ZFHX3 ZFP90 ZKSCAN8 ZMYM2 ZNF226 ZNF280D ZNF442 ZNF660 ZNF665
